Source: Rummagene, which extracts columns of genes from supplementary tables. Genes are given as human symbols even where the study used another organism, and not in the table's order.

Genes (7): KRAS, BAX, MET, MLH1, CDKN2A, TP53, SMAD4
Column: fonc-13-1135324.pdf-4-Unnamed_0

Paper: PMC10233008
